Paper: PMC7997972
Source: Rummagene, which extracts columns of genes from supplementary tables. Genes are given as human symbols even where the study used another organism, and not in the table's order.

Column: 41467_2021_22098_MOESM10_ESM.xlsx-increasedCLE_dPSI10-Supplementary_Data_8_List_of_CLEs_from_ALS-derived_iPSCs
Caption: from ALS patients, which show loss of nuclear SFPQ expression31. In total, we found 6**8**  Supplementary Data 8
Genes (57): RIC1, CCDC180, PKIB, FANK1, KIAA0586, RIF1, RRAGB, BAIAP2L1, PREX2, EMC10, CCDC82, MIMS1, TAF1, UBE3C, DENND2A, PIGU, FLNB, EPB41L1, EMC1, ACAD11, CAMKMT, SORBS2, ACOT9, SYT6, NUP153, FBN3, SPATS2, CHST6, MED16, CENPC, PRPF18, ARHGAP19, QSOX2, PYGB, ATP8A1, PHF21B, PRPF6, PCID2, COMMD10, UBR3, TMEM132B, RLF, AKAP9, PKNOX2, TYW5, WDR41, DDX20, DPYSL3, ERCC6L2, LRCH3, FTCD, MAN2A1, ZNF333, COG7, ZBTB40, ANKRD24, ISL2

Column: 41467_2021_22098_MOESM10_ESM.xlsx-increasedCLE_dPSI10-Unnamed_1
Caption: from ALS patients, which show loss of nuclear SFPQ expression31. In total, we found 6**8**  Supplementary Data 8
Genes (58): ERCC6L2, FBN3, KMT2B, AKAP9, BAIAP2L1, MIMS1, TYW5, SYT6, LRCH3, PKNOX2, DENND2A, PKIB, CCDC82, TAF1, PRPF18, UBE3C, DDX20, QSOX2, UBR3, ACOT9, CAMKMT, ZBTB40, ISL2, ATP8A1, ANKRD24, ZNF333, SORBS2, SPATS2, PHF21B, WDR41, RIC1, MAN2A1, FANK1, COMMD10, DPYSL3, EMC1, CHST6, FLNB, COG7, FTCD, EMC10, PCID2, RIF1, EPB41L1, NUP153, ACAD11, CCDC180, ARHGAP19, RRAGB, PIGU, PREX2, MED16, CENPC, PRPF6, TMEM132B, RLF, KIAA0586, PYGB
